Paper: PMC6007951
Gene lists read by software from the paper's tables and supplementary files (Rummagene). Names were converted to human gene symbols, whatever the organism studied; row order is not kept.

Column: oncotarget-09-27412-s005.xlsx-Supplementary_Table_4-Supplementary_Table_4_Somatic_InDels_detected_in_tumors_and_matched_controls
Caption: report of the detected SNVs and InDels are shown in Supplementary Tables 3 and **4**
Genes (1470): SPINK5, COBLL1, ZAR1, ADAM21, PHF3, NUP42, DYSF, ANO10, METTL16, DOP1A, BAZ1A, GLYR1, TEX15, ARHGAP29, PLEKHH3, TUBB6, EMC2, PCDHGA2, TBC1D32, OR6K6, ZC3H3, PARD3B, DNAH6, AGGF1, CDH16, DNAJB12, STK25, FBXL3, ABR, SLC3A2, MPV17L2, TNFRSF9, SRFBP1, RAE1, FANCM, TDG, MATN3, ZNF831, BIRC6, TNMD, MITD1, ATP1A1, C6orf89, PPFIA2, FAM111B, NCAPD3, CEP128, TIGD6, GLIPR1L2, IL16, SOCS6, CLGN, PHKA1, KDM6B, PRKACA, RBM45, ZNF184, KNTC1, COL4A2, RP1L1, FYB1, AHDC1, AGBL1, CASP5, PYROXD2, OR4D6, DSG1, FAM9A, SREBF1, ZNF626, BRD7, PTEN, PRTG, SPEN, ABCC2, GFM2, ACAD11, DGKD, STS, TRIM4, SYNE1, INPPL1, FSTL4, FAM117B, CUL5, SYNE2, TGFB2, PAMR1, NIBAN1, ARHGEF10L, SBSN, TRIM59, KRAS, SNCG, MYRF, ZRANB3, TSLIG3C, TRIM25, C14orf39, NEK1, AXIN1, KCNU1, NEXN, CPB2, CD2AP, KRT222, HDAC4, WDR59, DMD, REEP3, COL12A1, HPR, DEFB128, LRTM3, NBAS, MAML2, WDR81, FBXO11, STK31, PSMA8, PBRM1, TNKS2, MPHOSPH8, ACOX1, ZC3H14, DDX49, CLPP, DCAF15, DBR1, GPR179, OCEL1, FAM219A, RYR2, BICRA, DPPA4, MTF1, KMT2C, ZNF572, ARNT, GINS1, CAPN10, DNAH17, BAX, NALF2, CACNA2D1, DNAH8, KANSL1L, ARHGAP19, DNAJB4, OR5F1, RPRD2, RP1, TRPS1, OTUD6B, RNF145, SLC12A4, KIF20B, MUC2, CFAP54, RABGAP1, RASA1, BNC2, SCAPER, CDC25C, SHROOM3, TEFM, HEATR3, DDC, EIF2AK1, PHF14, LAYN, PSD2, TBC1D8B, APC, XYLT2, DEK, PPP1R9A, DNAH11, LUC7L3, ADAMTS18, CEP135, VRK1, ABCB4, FAM171B, SYNPO, CIC, MSI1, ZMYM2, IQSEC1, ADAMTS12, TENT2, SLC12A1, GMFB, CTSV, ELOVL2, EFHC1, ZDHHC3, RBM27, CFI, FAXC, KRT79, CTNNA2, CX3CR1, ARHGEF38, MEFV, ADAMTSL4, PDE4A, CD3G, DHX36, SOX7, TMTC3, TSPYL1, P2RX7, DPYSL3, CTSK, BOD1L1, DCD, FETUB, ZNF43, SLC35F5, SDK2, PDCD1, SYT16, NAV2, RTL1, JCAD, CPAMD8, ABHD18, SENP1, ACTBL2, HYOU1, NUP37, JAKMIP2, MRPL24, SRRM4, LRIG3, NACAD, SOBP, ARHGEF17, DYRK3, SDAD1, TBC1D25, RNPEP, KIF3A, ADAMTS19, IL6ST, GARNL3, IQUB, NID2, RBM15B, SGCD, SYNPO2, GAB4, MMP20, ALDH2, CPSF2, PRKD1, YARS2, PIP4K2A, ERMP1, RBM33, AHI1, CDC7, CCDC33, AVEN, NFATC1, PLOD3, BRF1, SYCP1, MSH3, VPS13D, S100A8, MAP3K2, FGGY, ASB15, PLEKHO1, ANKUB1, NRXN2, NES, ADGRE3, SCMH1, CKAP2, FSCB, PROM1, RSPH4A, SLC16A13, RBBP8, ACSL5, TM4SF4, ERICH6B, SLC25A24, PPM1H, AKAP7, TARBP2, MUC6, KLC2, UPF3A, SUPT20H, SLC45A4, WTIP, COXFA4L3, GLI3, MEGF8, ZDBF2, MSL2, N4BP2, AMER1, CIITA, RNF113A, SEC16B, CHD5, BEND5, WDR55, LUZP2, PSIP1, IGF2R, PIK3C2A, PPP3CC, GPRASP3, PTPRR, DNA2, NEMF, TAF2, IPO5, TNK2, AOC1, SETD5, CENPE, FASTKD5, DISP1, ATP13A3, COL14A1, ARID3C, KCNA4, C16orf46, SPOCD1, INPP4B, SYK, TLE1, SHPRH, ADAM17, DOCK5, NCOA5, SAMD9, RCSD1, KCTD16, MECOM, TNFAIP3, VPS13A, LARP6, PLEKHA5, VPS13B, PTPN14, PLK2, OR4C6, ECT2L, RTCA, YIF1A, ARFGAP3, ARHGAP17, SNRNP40, ZNF649, RFX5, PGM3, RNF180, MEPCE, TNKS, PIK3C2G, OR4P4, LRRC43, THAP9, GNAZ, LRRIQ3, WASHC4, TNC, UBC, OR51B6, TSLIG3A, LVRN, COL1A1, EOGT, MRTFA, PIWIL2, EGR1, CCNE2, ACBD3, MEGF6, U2SURP, SMPD2, CTDSPL2, HDAC11, MPI, NRIP1, CFAP57, SS18L1, TTN, GDF3, SLC4A11, NOL4L, ASPSCR1, SUSD2, CENPC, SLC22A16, NME8, MAP7D1, ALG10B, GBP3, PLCH1, GALNT1, ZCCHC7, TAF11, MINPP1, OR7E24, CCDC175, PHAF1, EPS8L3, MAGI3, NAB2, ZSCAN20, ABCA13, SSH1, RAPGEF2, BTBD8, HMCN1, FNDC3B, RFC1, ABCC10, BRWD1, SGO2, DHDH, ARV1, HELB, CFAP69, COL4A4, ASPM, PRSS36, TMCO2, CAMK1D, SSB, FSCN3, PHTF1, JPH1, NPSR1, FRMD4A, ATP11A, PDZRN3, APOB, ANKRD31, EFCAB5, PRKG1, CCDC186, CD58, PTPRCAP, STAT1, POLD3, FOXM1, INKA2, CSTPP1, ANK3, POLR2A, AP3B1, UTP20, DYNC2H1, DYNC2LI1, SLC9C1, ZNF671, SLC9A4, MTF2, ACVR2A, INO80, ITGB8, SLC4A3, STRN, SBNO1, OBI1, HTR7, SLX4, SPEF2, DNMT1, ZFR, ZFYVE26, TMEM60, SLC16A1, RBL1, EIF4G3, RSRP1, ZNF234, DNAJC9, OR14A16, MINAR1, FZD3, PIGT, TUBGCP3, ING1, FXR1, EIF2B3, SULF1, FAM76B, PARP11, SLC12A2, SYCP2L, RBM6, ULK4, NCKAP1, POLE, NIPBL, CEP70, TRIOBP, MMP2, PIWIL1, FSIP1, ASPH, NALCN, EGFR, NTAN1, MAPK12, QKI, FOXJ2, ORC5, UBALD2, SLC6A11, CPNE6, CDC23, TBC1D1, PEG3, ATAD1, MINDY4, SPRTN, TOP3B, MKI67, FILIP1, MAPK8IP1, CASP12, SLC6A6, RGS12, F8, PDS5B, OR56B1, SIN3B, CAND1, SOAT1, ADNP, BEND6, KRT26, DICER1, B2M, TRIM23, DMXL1, ATP6V1E1, RO60, NEUROD6, FGFRL1, PDZD2, KALRN, NEBL, NDNF, TBC1D23, KIRREL1, UTRN, ANKRD34A, SURF2, GRK4, RAD51AP2, SLAMF1, APOL5, CFAP206, ADGRF4, GABRD, BRWD3, SLC38A4, BEGAIN, GPR160, AXIN2, PTPRB, SMAP1, GPR21, ACAA1, EIF4E, DNAH5, GSE1, TRIO, TBX6, FBN1, EXOSC5, LARS1, TRIP11, NDUFS4, CALD1, PELI1, EIF2A, SSX2IP, STAT6, MAP3K21, PPM1D, ACAP3, SMC6, TRDN, EDNRB, EGFLAM, SLC27A3, HELQ, GJB3, LAMA2, SNX1, RBMX2, NCOR1, BLTP2, PLAAT4, CHLSN, TCEAL4, OXSM, LSM14A, BSN, WDHD1, POFUT1, HEATR6, SPOUT1, CACNA1D, KCTD3, CCDC7, PABIR1, PLA2R1, CCPG1, LRP1B, UPF1, USO1, ZNF365, NUAK2, PLS3, ZEB1, MIDEAS, GAS6, ZNF382, PABPC4, COLGALT2, NPNT, ELFN1, KIAA0232, GIMAP8, C18orf63, CYLC1, KLHL42, GRIN3A, RIPK3, BRCA2, FST, TCF20, LAMA4, PRAG1, DNAJC5G, RBM26, SF1, MPV17L, C4orf50, MMRN1, SLC35G2, CCL1, POLB, MBD4, PHLPP1, SLC9A2, ITGA1, MAGEC1, EIF3H, RBM43, ARHGEF33, SETBP1, SIGLEC9, MARK4, PARP9, NKD2, TIMM44, BCORL1, CEP192, AFF2, EEF2K, SAMD9L, ABTB3, UGDH, TSPAN4, M6PR, FSIP2, NOVA1, FAM133A, TP53BP1, TAS2R50, USP40, MICALL2, OR1A2, MSANTD3, POLD1, DEFB125, KCNMA1, ZBED4, TOP6BL, DCLRE1A, KIF2B, ATM, TLL1, ATR, C6, ECHDC1, KMT2E, MAMSTR, ESRP1, PXMP2, SLFN12L, RAD9B, SST, AGTPBP1, SEC16A, FNDC9, NSDHL, C5, SEC63, ANKRD28, TAS2R39, IL17RB, OR52N5, DYNC1I2, MTMR7, PLEKHH1, CEP290, SSC5D, CROT, CECR2, SOX9, CILP2, TMBIM4, BLM, CCP110, SPATC1, GRB2, SLC35A5, CCDC73, SACS, TRIM52, OR13C4, RPRD1B, ANKRD18B, C1S, DDB1, TRMT10C, ASB11, LMAN1, SLC8A3, TMEM220, TRPM2, WDTC1, TOP2B, EPPK1, FKBP1C, UBE3B, SLCO4A1, NOD2, KANSL2, YTHDC2, CENPF, KRT78, AOX1, ABLIM2, SPANXN3, OR1L3, ENOSF1, PRMT9, ZC3H13, ZNF320, OR8I2, ART5, GTF2IRD1, CAMTA2, SEC31A, PCSK5, RUVBL1, GSPT2, YIPF6, HDLBP, EPHX2, TGM6, GPR19, ZFP1, CBFA2T2, SPAG9, ZFP36L2, PRKCI, RNF25, MFSD6, CYP3A4, WNK2, LRRC53, TRIM9, PRDM11, LEPR, SMAD7, COIL, SVEP1, ATG9A, ESF1, NDUFC2, XPNPEP2, KCTD19, FAT3, SLTM, SACK1B, ZNF804B, RALGAPB, RUFY2, SNAPC5, PRRC2C, SMTN, RARG, RAB12, ROBO2, TRIM46, HMX2, ZCCHC18, TDRD5, FKBP7, MAP1A, DLGAP3, TRPC6, FEZF1, UFL1, TCERG1, NRXN3, ADH7, TTF1, ROS1, MUC15, SLPI, MAP1B, NAA60, DNAJC11, SEPHS2, CLASP1, PAX6, NPAT, ZSWIM6, CEP95, CDH10, VCP, STAM2, CLUH, DCHS1, ICA1, ZMYND8, SEMA4F, TTC3, MYO1A, RAB3GAP2, XPO4, GABRG2, APIP, SSTR3, TMEM39A, PHTF2, DST, OSBPL2, SHROOM4, CFAP251, ADAM30, PRDM8, MMP3, PINX1, MUC16, LARP1, TYW3, GRM8, ADCY7, SMARCC1, TCF7L2, HMMR, IMPA1, ZCRB1, KLHL38, ZSCAN12, DAB2IP, SLC9A8, TMEM196, CARD8, ADGRV1, ARFGEF1, SLCO4C1, AGTR2, NRCAM, CCDC43, ZDHHC14, LRRK2, ZNF426, COL21A1, RIMKLB, LAMC1, KMT2B, RMI1, GGA1, SMYD3, TP53, TSHZ3, WDR6, CACNA1C, RTKN2, FGFBP1, LRPPRC, CWF19L2, TRMT1, CCAR1, NF1, PHF11, ZFHX2, IFITM2, FER, DCLRE1C, CCDC148, KIF13A, GP1BA, ITSN2, BRCA1, ABCA12, C5orf52, MGAT4C, NCAPD2, ACSM2B, ARID2, NFE2L3, SLF1, ANKRD12, C2CD3, JAK2, DNAJC18, CLOCK, SLFN14, ZNF354A, MED25, KIF21B, BDP1, STAMBPL1, ADGRA3, RGS9, MROH2B, GPR149, ZNF33A, DNTTIP2, MBD6, DDX27, ZNF420, PTN, ABCC5, KDM5A, TIMP2, PCLO, SVIL, APOM, PCNX2, PLCE1, AAMP, CACNA1H, CLSPN, CBX2, CEBPZ, CDC14A, UBR4, DDN, CSRNP2, ACTR6, ADGRD1, RGMB, CEP97, NAMPT, PGBD1, KCNC2, QSER1, MED15, PRRG1, CIRSR, RMND1, CATSPERT, NBEA, PFN2, MAGEE2, EYA1, ZFPM2, KLHDC3, CLCN2, GRIK2, CD151, CDS1, OR8D4, WWC2, CARF, OR4K17, FKBP4, RASGEF1B, RAI1, ECPAS, CTNND1, UGGT1, FOXJ1, CLCN3, NAPEPLD, NDST3, ZBED11, NIN, ASXL2, NOP14, SULT1C3, EXOC3L1, NIT1, ELOA, SRSF3, FRMPD2, NUFIP2, HES6, KIF26B, RIN3, G2E3, NFIX, CCR3, PDZD8, CEP152, PCDHB4, CCDC30, MMEL1, COL27A1, UQCRC2, RIF1, SUMO3, CPEB2, MYO9A, PALB2, GABBR2, DNAH12, ZNF415, SNCAIP, HELLS, ANO4, FNBP1, IFT80, ZNF839, NUP210L, PRDM15, PDE10A, OTUD4, BRD10, FLT4, ANO3, LRP2, TNRC18, SH3BGRL2, THBS2, LZTS2, SETD1A, KNOP1, NBEAL1, WDR87, RNF112, EFCAB13, NUP85, LIPN, PAXBP1, CNNM2, COL6A5, OPHN1, ATOSA, CCDC28A, DOCK10, PHIP, HNF1A, PARS2, UNC5D, DLC1, PCNX3, ITPRID2, IFIT1, RTEL1, SMC1B, WDSUB1, COA1, DOCK4, TMEM200A, DOCK3, RMDN3, TFDP2, CCDC88A, UBQLN2, KIF1B, KRTAP25-1, DPYD, TBX10, B3GALT6, TNRC6B, SRPRA, EPHA4, MRAP2, SLC30A9, MAP4K3, AMHR2, SCN11A, PIEZO2, NFIA, CDH24, NADSYN1, EXPH5, PCED1A, EEF1A2, TJP1, ZNF579, CCDC63, SLC38A1, CHRM3, ACTA2, FAM47C, ZNF696, USP51, NIPA2, SPECC1, KBTBD7, DTHD1, NEXMIF, AGBL2, ATN1, NRBP1, CTSS, PI4KB, MASP2, ATP8B4, CTCF, VCPIP1, CORO6, CLCA4, PC, EMCN, SEL1L, SLC39A10, FLACC1, RNF6, SNX25, USP34, ZSWIM8, NEK8, GLG1, EHD2, AIM2, ATP2C1, FOXH1, MIPOL1, FAM186A, PSD, PLAGL2, CTNNBL1, IQCC, CWC27, SULT6B1, NMD3, RNF43, FAM193A, INPP5D, UBA6, PPP1R3A, SLC12A7, TMEM185B, CALCRL, CCDC181, PHACTR4, TMEM268, TSHZ2, OR11A1, LMTK2, GTF3C3, SSBP3, PLEKHN1, HUWE1, CREBRF, TEAD2, GRB14, LILRB4, ZMYM4, ARHGAP12, CCT6A, TAS2R42, SPANXD, KRABD1, ANKRD13C, PDE7A, KIF6, SLC25A38, HERC5, FAH, B3GLCT, ANKRA2, PCDHA2, RXFP2, MKRN2, KRABD3, ZNF334, MIS18BP1, REV1, IARS1, USP13, WDR44, KHDC4, MCHR2, PPP4R3A, GPSM2, NAPSA, ERGIC2, THBS3, MAOA, GLI1, HDAC9, CCDC38, ZFP69B, ZFHX4, CNOT12, COQ2, SLC16A4, COL11A1, DNAH7, MSH6, EPHA7, RNF128, NUP153, CSMD3, TMED10, CEP85L, SV2B, THRB, TEX264, EPN3, ADH5, PIGR, MICAL3, TRIP6, NYAP1, MRPS15, NOAZFP, KLHL18, DDX23, RPTN, PIGB, CEL, C6orf163, CDH9, GPS2, FAM120B, DAPL1, SYCP2, POLR3E, SYCP3, GLRB, MYT1L, SECISBP2L, GTPBP10, UBR3, CD6, NFATC4, DGKG, POU3F4, ARID1B, KRT73, AQR, RCC1, PLEKHA6, ITSN1, TNFAIP2, AP1M1, SLC25A48, HEATR4, SLAMF9, CRAT, GPLD1, AKAP10, ROCK2, SLITRK5, PIK3R1, CPLANE1, MACO1, ADAM8, LUZP1, NSD3, OR4B1, ATP6V0A2, CCDC178, SAMD10, CEP162, SCAF4, TMC7, PAK5, RLF, FAT4, CRIP3, DMBT1, KHDRBS2, MYO6, GRM3, ARSJ, GFRA1, ARID4A, OR7C2, ZMYM5, SPTA1, TBC1D5, RNF111, RFPL4B, CACUL1, VEPH1, ANKIB1, SWAP70, DDX17, HPS1, GOLGA4, DMXL2, NUDCD1, UBE2O, XIRP1, ZKSCAN1, SPECC1L, CFAP47, STRADA, PRDM2, MYH14, PALLD, MCEE, IGSF10, NEB, ZMYM6, SERPINA1, SETDB1, PALD1, PDS5A, APPL1, NR2F2, TTK, MRPS2, ST18, KIN, ABCA5, EBPL, CBX5, SPDYA, ARAP3, SLC26A8, LOXL3, USP33, AMPH, MED7, ABHD15, ALCAM, RNPC3, PPP1R13B, PTPRS, CCDC172, ZMYM3, BCOR, ZKSCAN5, PRR11, CNST, PRRG2, SLC26A7, HIC2, MLH3, SCN7A, CYP4Z1, NLN, PDZRN4, UBR5, WNT16, YEATS2, ITGA10, MEN1, ZUP1, ACSBG1, CPNE3, BUB1B, ATRN, AP1S1, FUBP1, OGFRL1, GPATCH3, CFAP100, SLC60A2, PCDHGB4, CCDC3, FCHO2, VEZT, SATB1, ZC3H6, CDK12, SIM1, GOT1L1, ATXN7, PLXNA2, TRIP12, RAD50, CDC27, CCDC15, ZNF292, SLCO1C1, TP53BP2, ADAMTS1, PKHD1L1, IFRD1, BLTP3B, CYB5R2, SHARPIN, OR4X2, USP28, ADGB, THRAP3, FUBP3, ANTXR2, ZFAND4, NXPE2, PLRG1, TM9SF3, TCF25, DEFB132, GJB6, ARHGAP5, ELAPOR1, TMA16, SEMA3E, PM20D2, SLC22A9, HJURP, OR10J1, ACKR5, REV3L, ERVMER34-1, NFAT5, ARID1A, SEPTIN10, ADGRA2, MNS1, AMMECR1L, H1-1, ZBTB4, SGO1, IFNGR1, MTMR14, KCNQ3, LAMB4, ARHGAP35, GABRG1, KRT72, KCNK13, GUF1, HOXC10, EMSY, TAF15, OPA1, CYB5R4, MORC2, HERC1, TGFBR2, SLC30A3, INTS6L, CFAP97, PCDHGA10, SCLT1, MSH2, OR11G2, IGFN1, LIAS, PARP14, ARHGAP18, CHD2, LIFR, OCIAD1, OR6C75, C10orf120

Column: oncotarget-09-27412-s007.xlsx-Supplementary_Table_6-Supplementary_Table_6_Significantly_mutated_genes_in_regularly_mutated_tumors
Caption: as differentially expressed genes [18, 19]. A report of these genes was presented in **Supplementary Table 6**
Genes (16): HMCN1, NEB, FAT4, PIK3CA, RYR2, FBXW7, ZFHX4, TP53, OBSCN, FCGBP, SMAD4, APC, PEG3, VCAN, SPTA1, KRAS

Column: oncotarget-09-27412-s008.xlsx-Supplementary_table_7-Unnamed_7
Caption: in the in-house data set, and most of them achieve very low mutation frequencies (**Supplementary Table 7**)
Genes (15): TP53, PEG3, SMAD4, HMCN1, RYR2, FAT4, ZFHX4, FBXW7, KRAS, SPTA1, PIK3CA, APC, NEB, OBSCN, FCGBP
